Paper: PMC3631177
Source: Rummagene, which extracts columns of genes from supplementary tables. Genes are given as human symbols even where the study used another organism, and not in the table's order.

Column: pone.0061262.s001.csv--Unnamed_0
Caption: Data file for heat map (HCCdata.csv).(CSV)  Click here for additional data file
Genes (13): TPI1 NCAPD2 GAPDH CCNB2 CENPA CDCA3 TPX2 CDC20 FOXM1 RAD51AP1 KPNA2 CCNB1 GPI
